Paper: PMC6333749
Source: Rummagene, which extracts columns of genes from supplementary tables. Genes are given as human symbols even where the study used another organism, and not in the table's order.

Column: fphar-09-01529.nxml--Gene
Caption: The gene sequencing results of these 29 patients was listed in Table **5**  Gene sequencing result of 29 patients with neurological diseasesCOMPDYNC1H1CRYBB2ADNPSYNE2COL6A3CHD2HCFC1SUCLG1SMARCAL1MTHFRCDKL5PDGFRBTUBA1ASMC1AHUWE1MAPTMECP2KCNC1DYNC1H1 XDHIGHMBP2CSF1REZH2NDALDH7A1SLC22A5
Genes (24): SMC1A CDKL5 COMP KCNC1 MAPT SMARCAL1 EZH2 SYNE2 CSF1R SLC22A5 MECP2 PDGFRB COL6A3 IGHMBP2 NDP SUCLG1 HUWE1 CHD2 ADNP DYNC1H1 ALDH7A1 HCFC1 MTHFR TUBA1A

Column: Table_1.XLSX-Sheet1-Unnamed_1; Table_1.XLSX-Sheet1-Unnamed_3
Caption: intellectual disability. More precise clinical information, phenotypes and gene sequencing result were available in **Supplementary Material**  Click here for additional data file
Genes (26): KCNC1 SYNE2 CSF1R TUBA1A EZH2 PMM2 MTHFR HUWE1 MECP2 MAPT XDH SMC1A CHD2 ALDH7A1 PDGFRB DYNC1H1 IGHMBP2 SLC22A5 HCFC1 SUCLG1 CDKL5 SMARCAL1 COMP COL6A3 ADNP CRYBB2
